Paper: PMC13651766
Source: Rummagene, which extracts columns of genes from supplementary tables. Genes are given as human symbols even where the study used another organism, and not in the table's order.

Column: v1.xml-Table_2-Gene; v1.xml-Table_3-Gene; crc-26-0293_supplementary_table_s1_suppst1.docx-0-Gene; crc-26-0293_supplementary_table_s2_suppst2.docx-0-Gene
Genes (9): AKAP12, CCDC170, DCPH1, ESR1, MTHFD1L, PLEKHG1, RMND1, SYNE1, ZBTB2
